Paper: PMC13625690
Source: Rummagene, which extracts columns of genes from supplementary tables. Genes are given as human symbols even where the study used another organism, and not in the table's order.

Column: v1.xml-Table_1-Gene_name
Genes (7): OCLN, HAS2, HAS3, TGM1, IVL, GAPDH, FLG
